Gene lists read by software from the paper's tables and supplementary files (Rummagene). Names were converted to human gene symbols, whatever the organism studied; row order is not kept.

Genes (14): CAT, HMOX1, IL10, IL13, IL2, IL6, IL9, NQO1, SOD1, SOD2, TJP1, TLR2, TLR4, TRAF6
Column: mmc1.docx-1-Table_S2_Primer_Sequences_for_qRT-PCR

Paper: PMC13594861
